Gene lists read by software from the paper's tables and supplementary files (Rummagene). Names were converted to human gene symbols, whatever the organism studied; row order is not kept.

Genes (7): CCND2, THBS1, FOSB, APLP2, ATF5, LAMC1, INPP1
Column: v1.xml-Table-Gene_Name

Paper: PMC2910116
